Source: Rummagene, which extracts columns of genes from supplementary tables. Genes are given as human symbols even where the study used another organism, and not in the table's order.

Genes (8): FTL DCAF17 ATP13A2 C19orf12 PLA2G6 CP PANK2 FA2H
Column: 1750-1172-7-66.nxml--Gene
Caption: NBIA has an estimated prevalence of **1**  NBIA disordersPANK2C19orf12FA2HPLA2GFTLCPPLA2G6ATP13A2C2orf37In progress

Paper: PMC3520814
